Paper: PMC6109773
Gene lists read by software from the paper's tables and supplementary files (Rummagene). Names were converted to human gene symbols, whatever the organism studied; row order is not kept.

Column: Data_Sheet_1.docx-1-Protein
Caption: Supplementary Table **S3**  Area under the curve (AUC) of representative TBI biomarkers  Click here for additional data file
Genes (35): ADA, ARTN, AXIN1, CCL11, CCL19, CCL20, CCL23, CCL28, CCL4, CD40, CD5, CD6, CDCP1, CST5, CX3CL1, CXCL1, CXCL10, CXCL11, CXCL5, CXCL6, CXCL9, DNER, HGF, KITLG, LIF, LTA, OSM, SIRT2, SULT1A1, TNFRSF11B, TNFRSF9, TNFSF10, TNFSF11, TNFSF12, TNFSF14
